Source: Rummagene, which extracts columns of genes from supplementary tables. Genes are given as human symbols even where the study used another organism, and not in the table's order.

Genes (7): PHF20, CHST2, TLE4, PI15, B3GALT5, DPP10, AKAP10
Column: 1755-8794-7-S1-S6.nxml--Hub_gene
Caption: dataset [19]. The IGENT_exhaust completed all two-way interaction pairs (6.25 × 109) in about 7**4**  Hub genes (degree of nodes ≥ 10) in two-way interactions of WTCCC-BDB3GALT5LOC442261PI15LOC390730PHF20TLE4DPP10AKAP10CHST2

Paper: PMC4101351
